Source: Rummagene, which extracts columns of genes from supplementary tables. Genes are given as human symbols even where the study used another organism, and not in the table's order.

Genes (5): REST AR SYP CHGA SMO
Column: PROS-81-508-s005.doc-1-Names_of_gene
Caption: synaptophysin (SYP). The list of primary antibodies and dilution ratios is given in Table **S1**  Supporting information  Click here for additional data file

Paper: PMC8251989
